Gene lists read by software from the paper's tables and supplementary files (Rummagene). Names were converted to human gene symbols, whatever the organism studied; row order is not kept.

Genes (547): AURKB, OR10A4, CD300LG, CEP63, GCNT4, ARID5A, METTL24, MATR3, GPRASP1, ZFP36L1, SRP19, MAGEB3, BCAS2, OR6J1, DMC1, SIGIRR, FCGRT, EFCAB14, MMACHC, ANXA8, STX18, SREBF2, DNAJB8, CD163L1, CLPS, SLC23A1, CEACAM16, ZNF558, SEPTIN2, HNRNPH1, CACUL1, RSPH14, TACR2, CATSPERD, CD300LB, ANGPTL6, CAMK2D, CFP, SP4, TBPL2, CORO1A, PGBD2, PPM1M, RNF146, TBC1D17, THAP3, ADCYAP1, CDK5RAP2, GFOD2, TMEM130, INPP5A, PPTC7, HDAC5, PADI2, ROR2, GOLGA7B, SLA, ZC3HC1, UBE2C, CBR1, MZF1, PYCR1, MIDN, GOLGA4, LIN9, UBALD1, KRT18, ARHGAP25, CDK10, ORAI3, SAMD3, SRARP, TRIM13, SSPN, DDAH2, THUMPD1, ALDH3B1, TLR7, FOXM1, NKD1, CCDC194, TRNT1, LACC1, CERS6, LY86, SORBS1, DDAH1, LINGO3, SIMC1, CATIP, GPD1, NEK7, ZBTB35, TMPRSS11D, OTOP3, FAM107A, LMO2, NME1, RPL28, MAP3K20, IKBIP, INSYN2B, CLDND1, CROCC, MACROH2A1, DYNC2H1, GFI1B, FRRS1L, PAXBP1, FAM117B, SLC36A4, GTF3A, SEPHS1, PKD1, IL1B, S100A6, ZNF527, PRR13, ACVR1, POPDC3, GZMH, EPHB3, ZNF182, KRT84, ARHGAP36, IQCB1, TDRKH, NELL2, ZNF473, SUSD3, RET, MAGI3, GRB2, HCST, CHI3L2, POC1B, SESN2, ZC3H14, RSKR, NECTIN2, CRY2, C21orf140, COX6B1, MRPL23, HMGCLL1, PBX1, TOR3A, TRMT112, CCDC149, RINT1, MDK, MCF2, RBKS, FAM3A, CELA1, TMEM186, CNGA1, RAB8B, SPATA1, ITGB2, FBXO45, ATP6V0D1, COQ10A, XK, PRKX, ZMYND11, ITIH1, SLPI, CHST3, PLCB2, MYO3B, APIP, TSEN34, TEF, WDR75, HSPB8, NAF1, TARS2, CIART, MIMS2, ZBTB8B, CHMP1A, RHPN2, KCNIP4, HOXB13, PDE4C, COL20A1, ITK, TCF7L1, QTRT1, RASSF5, COL15A1, LLGL2, HID1, MRAP2, LRRC24, NOL4, PIK3C2G, SOCS3, CD247, LRP8, HCAR2, DENND10, SCN4B, TIMM13, GATB, CD180, C1S, RNF26, UNC13D, PAFAH1B1, STK39, EDNRB, TRMT10A, CSTF1, ACTR2, ARHGEF16, EFHD2, NPPA, PRND, MPRIP, HES2, CPT1C, NAB1, RPL10A, CSPG5, PBX2, FAT1, NOS3, WWP2, MGST3, KIFBP, TNFRSF1B, PSMD10, SHLD2, PTX3, WNT9A, ARHGEF19, ELOVL1, HAUS5, UBB, PHOX2B, MLIP, GPR75, CDC40, LAMA5, SLC17A6, CELF3, ALDOB, NMS, SSNA1, SPRY1, NUFIP1, CIDEC, COPG1, SAMD13, LINGO1, GABPB1, NMUR2, TMED9, STAU1, KDM4C, DNAJC5G, GLRA2, EIF4E1B, SWI5, GNB1, PHLDA1, PPP2R3C, TTC7B, CBFA2T3, ATXN7L3, FSCN2, HAL, TCN1, PGM1, SOX5, FBXO11, GALNT10, RAMP2, MAFA, ARHGAP18, CHCHD4, PPIF, DRD2, DDX6, GDA, R3HCC1, IL6, RPL27, STX1A, GRM1, TINF2, SHE, UQCRB, DENR, ZNF638, ZDHHC6, ING1, DUT, CFAP184, SQLE, TTF2, SVOPL, WASF3, EDC3, GABARAP, GSTCD, TMEM87A, PPP1CC, ADAMTS12, SEC16B, GGH, USP39, MX1, ASGR1, USP26, TRIM11, PRC1, FKBP9, FITM1, ICAM4, GAPDH, MOSPD3, ANO6, CCNA2, GPR63, FAM20B, TOPBP1, ZNF444, MAPK3, ST8SIA5, COX7A2L, FAM91A1, CCDC63, FAF1, MXI1, FYN, NR2C1, RAD18, SLC25A25, HEXIM2, FAM234A, CHST10, YWHAZ, CCDC152, ELANE, ARID3A, EFNB2, INTS5, FAM124B, ARHGEF40, SYT2, LHFPL6, TMEM129, MAML1, OGN, NCAPD3, NAB2, MAMLD1, ZNF598, LPAR2, PA2G4, RAB29, GPR68, CHRM1, SREK1IP1, STK33, SCML2, ZNF276, DCTN6, APEX1, NDFIP2, SMIM5, ZMYM4, TBL1XR1, RRP12, WNT7B, RSU1, SHISA4, ITPA, HPSE, UTP3, RCN2, FERMT1, SNAP47, PPM1A, LMAN2, MEP1A, UQCC6, GUCD1, TRIM14, RASD2, RPN2, PROP1, RPL24, PELI2, NRXN2, ZKSCAN8, SNAP29, ENTPD4, MCRIP2, AVPR1A, BLM, SCGB3A1, POLL, NDUFA8, RNF139, TONSL, HMGCL, SNRPC, ZNF569, FAAP20, DYNC1I1, MIEF1, CUL3, PWWP3B, ERMN, SLC25A13, BOLA3, NXF1, CUX2, GBE1, RGS9, SLC25A38, NPTX1, VKORC1L1, ABHD17A, GTSF1L, ARHGAP24, AEBP1, KBTBD2, JARID2, SPAG8, HTRA1, DDX24, ZFP36, RORA, GFM2, CA2, MRPL24, IGSF21, CCDC12, PLEKHG4, GNPDA1, CYP17A1, KAT8, NFIA, LPXN, EIF2B2, TTC36, RNF135, UBE2H, ZCCHC8, MT-ND5, DNAJC5B, TMEM175, CROCC2, DIO2, SLC39A14, ATP6V1A, RPL18, SEC61B, PIK3CA, CDR2, IGHMBP2, EFHD1, SPCS3, PCID2, ST8SIA3, TRMU, WIZ, APOF, LMAN2L, SP9, RAP1GDS1, MED13L, SLITRK4, LRPAP1, UCHL1, SLC5A2, HS6ST2, SERPINB2, SPPL3, KIF23, TBCA, FAM111B, TGFB1, SEPTIN4, GMFB, CYB561, KCNIP2, FOXR1, DNAJB9, RYBP, PALB2, PKNOX2, MGME1, FCER1A, TMEM164, PARVA, PPP2R2B, SIRPA, CCDC57, TRO, NSF, IL11RA, PSAP, MSANTD1, RHBDD3, MAP3K7CL, ZNF772, WDR31, JAK2, GPX1, MAB21L1, USP38, GAS2L1, SLC30A6, MEP1B, AKAP12, SNCAIP, NTRK1, ZBTB26, MAPK10, RREB1, LUM, KLHDC3, DUS1L, RGS8, SLIRP, FBLN5, ZBTB9, PLA2G7, GSPT2, TNXB, SNTN, RNF157, UBASH3B, TADA1, PPIL3, PUS10, BROX, PPIL6, PKD1L2, ERGIC2, LDLRAD3
Column: ADVS-11-2404747-s001.xlsx-Table_S15-Unnamed_2

Genes (11): HOXB13, MXI1, HES2, RORA, NR2C1, CUX2, SP4, TEF, PROP1, TCF7L1, PBX1
Column: ADVS-11-2404747-s001.xlsx-Table_S16-Table_S16_Tissue_expression_profiles_of_transcription_factors_potentially_bound_with_NORSF_transcript_with_allele_G

Paper: PMC11516108
